Paper: PMC8543801
Gene lists read by software from the paper's tables and supplementary files (Rummagene). Names were converted to human gene symbols, whatever the organism studied; row order is not kept.

Column: 12917_2021_Article_3046.nxml--genic
Caption: heat stable protein 1, OR2C1 (olfactory receptor family 2 subfamily C member 1), PDPK1 (**3**)  Significantly with vitiligo-like depigmentation associated SNPs including information on their position, p-values and annotated genes (genic = SNP located within gene; intergenic = SNP located in a +/− 25 kb window next to the gene)HNF4GOR2C1CARHSP1OR6N1AMDHD2SETDB2
Genes (5): CARMIL1 KCTD5 NUBPL PHF11 PTP4A1

Column: 12917_2021_Article_3046.nxml--intergenic_-25_kb
Genes (5): CLEC4D LITAFD OR6N2 PDPK1 RCBTB1

Column: 12917_2021_Article_3046.nxml--intergenic_25_kb
Genes (6): AMDHD2 CARHSP1 HNF4G OR2C1 OR6N1 SETDB2
